Paper: PMC9545225
Source: Rummagene, which extracts columns of genes from supplementary tables. Genes are given as human symbols even where the study used another organism, and not in the table's order.

Column: ALL-77-2677-s001.docx-1-Cytokine; ALL-77-2677-s001.docx-2-
Caption: = 7, 4 female and 3 male; median 70 years, range: 60–75 years; (Table **S1**)  Supplementary Material  Click here for additional data file
Genes (9): CCL2 IL10 IL13 IL17A IL2 IL4 IL5 IL6 IL7
